Paper: PMC8593675
Source: Rummagene, which extracts columns of genes from supplementary tables. Genes are given as human symbols even where the study used another organism, and not in the table's order.

Column: mbio.03020-21-st002.xlsx-ectopic_vs_WT-ortholog_best_hit_S_cerevisiae
Genes (6): AIM2, CDC6, CPS1, FBXL5, ISYNA1, SERINC5
